Gene lists read by software from the paper's tables and supplementary files (Rummagene). Names were converted to human gene symbols, whatever the organism studied; row order is not kept.

Genes (97): AHCY ALG3 ARPC2 ASB8 ATIC ATP5F1B ATP5PB BCDIN3D BLOC1S5 C1GALT1C1 CANT1 CIAO2A CIAPIN1 CISD1 CLP1 CLPTM1L COASY COMMD7 COMMD9 COPS4 COPZ1 COQ5 COX16 CSNK2A1 DMAC2 DPP3 EIF4E2 FADD FAM32A GLE1 GOT2 GPI GTF2E2 GTF3C6 GUCD1 GYG1 HADHA HCCS HIF1AN HPS6 IMMT INTS5 KCTD21 KDELR1 METTL13 MFAP1 MKKS MPV17 MRPL15 MRPL35 MRPS16 MRPS23 MTCH2 MYL12A NACC1 NAGPA NME6 NMNAT1 NMT1 OPA3 PARS2 PDCD6 PDHB PDZD11 PHF23 POLDIP2 PRKAG1 PSMB2 PSMC2 RCC1L RITA1 RNPEP RPE RRP36 SAE1 SDHC SDHD SIGMAR1 SNX3 SUMO1 SUMO3 TACO1 THOC7 TIMMDC1 TMEM60 TOLLIP TP53RK TRAPPC1 TRIM32 TXNDC9 UBE2L3 UNC45A VDAC3 VPS33A ZDHHC16 ZFAND6 ZNF416
Column: 13024_2024_723_MOESM4_ESM.xlsx-Sheet1-PC1

Genes (57): AASS ANKRD10 CACNB4 CASS4 CCNL1 CHD7 CLK1 CLK4 CSAD CSRNP1 DDX47 DDX5 DMTF1 DNAH1 DUSP28 DYRK1A EBLN2 EFHC1 EGR1 ELF3 EML5 EPC1 ERF ERVK3-1 GKAP1 GPR75 HS3ST4 KDM4C KIAA1328 KIZ KLHDC1 MCL1 MED13L MEI4 MSANTD2 MYO15B NPHP3 PLEKHG2 PRDM11 PTBP2 RBM25 RBM39 RNF122 SENP7 SERPINB9 SIK1 SRGAP2C SRRM1 SRRM2 SRSF5 STX16 TRIB1 YTHDC1 ZMAT1 ZNF236 ZNF678 ZNF862
Column: 13024_2024_723_MOESM4_ESM.xlsx-Sheet1-Unnamed_1

Genes (91): ADO ARMCX1 ATP13A2 BCL2L2-PABPN1 BRPF3 C4orf36 C5AR1 CAST CBR1 CCRL2 CDKL3 CGRRF1 CRPPA DAG1 DARS1 DNAAF11 DNAJC25 DYNC1LI2 DYNC2LI1 ENO2 EPM2A FAM174A FAM177A1 FAM3C FANK1 FKBP7 GNA11 IFT70A IFT88 IQCK ITGAX KIFBP KPNA4 LAPTM4A LRRFIP2 MANEAL MEI1 MICALL2 MITF MMGT1 MTMR2 NAE1 NEK11 NFE2L2 NHLRC1 NOL3 NUBPL PGRMC2 PLD1 PPME1 PRNP PXN RAB1A RAB2A RIPK2 RTL5 RTN4 SCOC SEC22C SLC35E3 SLC39A4 SMIM10 SNX33 TASP1 TBC1D19 TFG TMEM106B TMEM43 TMEM62 TNFRSF10A TOM1L2 TULP4 TVP23B TWF1 UACA VAMP3 YIPF6 YWHAQ ZC4H2 ZCCHC4 ZNF347 ZNF433 ZNF441 ZNF528 ZNF563 ZNF568 ZNF625 ZNF667 ZNF677 ZNF829 ZNRF1
Column: 13024_2024_723_MOESM4_ESM.xlsx-Sheet1-PC2

Genes (86): ABCC4 ABI3 ADGRG5 AIF1 AKNA ALOX5 ALOX5AP ANKEF1 AP1G2 ARHGAP9 ARID3B ATF6B AXL BRI3BP CALHM6 CAMK1D CASP8 CD244 CDIP1 CNOT8 CORO1A CTNND1 CYREN CYSLTR1 DEF6 DGKQ DHTKD1 DUSP7 EHMT1 EIF3L EXOC3 FBXO41 FBXO46 FFAR4 FRAT2 GAPT GAREM2 GHRL GNG2 GPR160 KLHL17 LBR LGALS12 LRRC43 LTB4R MAP2K7 MRTFA NOTCH1 PAK1 PBX2 PCYOX1L PGGT1B PRKCA RASAL3 RELL2 RESF1 RFX5 RGS19 RNASE6 RPL4 SCYL3 SETDB1 SH3BP1 SLC7A6 SPIN3 STN1 SUSD3 TBX18 TESMIN TLR10 TMC8 TMEM169 TOR2A TRIM36 TYK2 UNC119 YWHAH ZBTB46 ZCCHC3 ZNF175 ZNF641 ZNF689 ZNF710 ZNF764 ZNF792 ZSCAN9
Column: 13024_2024_723_MOESM4_ESM.xlsx-Sheet1-Unnamed_3

Paper: PMC10996091
